Source: Rummagene, which extracts columns of genes from supplementary tables. Genes are given as human symbols even where the study used another organism, and not in the table's order.

Genes (315): PRMT8, RAET1E, RGS20, SLC38A4, IL6, CYSRT1, ENKUR, TLL2, TGM1, PHACTR3, CGB5, PCDHGA10, HMCN2, NPY, LAMA3, APCDD1L, BCAR3, PROCR, CACNG4, NKX2-8, DKK1, F13A1, SPANXA2, PNLDC1, THBS1, SPANXB1, HBB, PTPRH, RTL3, ECRG4, CSF3, SH3TC2, CHRDL2, TIMP4, LYVE1, GAP43, PNMT, SPRR3, IL33R, ANGPTL4, KLHL4, GREB1L, KCNJ12, MALL, KLK12, MAGEC2, KLF14, TAS1R3, COL11A1, ISM2, IL13RA2, PNMA5, TTLL11, TBC1D3, SLC34A3, CYP26B1, HES3, TPPP3, OTOS, APOA5, KRT6C, MMP13, SPANXC, GDF15, TDRD10, PCDHA11, SLC9A2, IGFBP6, KCNMA1, PPP1R3C, MYEOV, MMP10, LHX3, GPR39, HBE1, ACP7, AFAP1L1, ZNF280B, FAM133A, PAEP, RNASE10, WDR87, SP8, CYP2C9, ADAMTSL5, GCGR, FUT6, SCNN1D, PWWP3B, RNF224, CD38, MAMDC2, PID1, OXTR, ZNF536, CYP4F22, TUBAL3, TNFRSF8, TRABD2A, LRRC15, C8orf74, LHX9, SH2D5, MAGEC1, HKDC1, SEMA3A, SIX2, CEACAM5, AQP10, SRPX, ECM1, LHX1, CTNNA3, DNER, B3GNT3, CCDC68, ARL14EPL, PLP1, ZNF816-ZNF321P, DES, B3GNT6, LRRTM1, RHOF, CREG2, ABLIM3, SAMD4A, PCDHGC5, OTOP3, FKBP1B, SLC6A2, LCN6, RTP3, GSDMA, SPRR4, IL31RA, PCDHA4, PRSS3, ASB5, INPP4B, MT1E, C1QTNF12, GALNT15, CXCL5, TRPM6, CTCFL, ADAMTS8, CYP27B1, NCAM1, TGM2, HRCT1, STAC, SSTR5, F3, DCAF4L2, MFAP5, SPRR2G, IFNL1, NEU2, OTOP2, MGAT5B, FAM25C, ASPRV1, RAB11FIP1, ST6GALNAC1, ADAMTSL3, FAM107A, BAIAP2L2, KLK13, FLNC, CCNA1, CLIC3, UPK1B, SLC35G3, CAPN5, GAGE1, CCL13, BCAT1, UPK3B, SLURP1, ZNF474, SSX5, CNTNAP1, CALB1, COBL, SP9, TNFSF18, CEMIP, CRHR1, ACTL9, ONECUT1, ADRA1B, BMP6, HBA2, UBXN10, DISP2, TRIM54, PRR20G, HAS1, RAET1G, LOC102724971, L1CAM, KLHL30, CDH12, CHD5, LCE5A, TFPI2, LCN10, LIPH, RASL11A, PLA2G4D, ADAMTSL4, BCHE, FGFBP1, EFNA2, MORN5, AREG, PHYHIP, EREG, NPR1, C11orf87, ALOX12B, PDE11A, HSPB6, GBX2, MEFV, EPGN, ACTG2, CRCT1, MAGEB17, GAGE2A, M1AP, SYTL5, GALR2, HCAR1, HSPB7, LCE1F, TACR2, SYT8, ITGA3, ANK1, FBN2, FAM43B, SYNPO2L, TRIM49, CGB8, CT83, RXFP1, LRRC38, FAM25A, MMRN1, NRG1, HBA1, SLC13A5, PCDHB11, CNN1, HMGA2, CDH19, HAL, SLC9A4, PASD1, RNF222, LVRN, PHF24, UPK1A, RSAD2, PRR9, OASL, NT5E, LRRC8A, CDH16, FIBCD1, ALOX12, EVA1A, PLEK2, SPRR1A, CPA4, SPANXD, SPATA31C2, CCL14, RPE65, VGLL1, CDSN, CKB, LCE3A, TOR4A, OLAH, RPTN, RRAD, ELFN2, ZFP42, FEZ1, MT1M, CXCL11, ANGPTL1, CEP290, AKAP12, FAM25G, SRMS, CLEC4G, ALPP, LYNX1, ATG9B, P3H2, GPIHBP1, WFDC12, FER1L6, MT1A, NPTX1, FHL1, GOLGA6L7, DISP3, MMP1, SHISAL1, PLAAT5, JPH2
Column: 12885_2023_11409_MOESM4_ESM.xlsx-Sheet1-Supplementary_material_TableS2_Upregulated_genes_caused_by_PLCD3_expression
Caption: Supplementary Material 4

Genes (313): C11orf87, CYP4F22, LVRN, MT1E, CXCL5, F3, JPH2, CNTNAP1, FAM107A, MT1A, PCDHGA10, VGLL1, ZFP42, MMP13, NKX2-8, NPR1, OXTR, B3GNT3, FAM25A, RTL3, ADAMTSL4, ENKUR, ZNF474, CPA4, LYVE1, GBX2, IFNL1, LYNX1, PHYHIP, THBS1, MYEOV, GAGE2A, PLAAT5, CYP2C9, ECRG4, P3H2, MT1M, RTP3, PAEP, HAL, PNMT, KLF14, ACTL9, CYP26B1, COL11A1, KLHL30, WFDC12, MAGEC1, SLC13A5, KCNJ12, FAM133A, SYT8, PCDHGC5, TRABD2A, FHL1, IL6, HSPB7, CDH19, ITGA3, RRAD, KLK12, ANK1, HCAR1, EPGN, LCN6, CGB8, SPRR2G, ANGPTL1, RAB11FIP1, CREG2, SP9, LHX3, COBL, DCAF4L2, CKB, IL33R, CYP27B1, TGM1, UPK3B, RHOF, TDRD10, EFNA2, SHISAL1, RPTN, STAC, UPK1A, SYTL5, EVA1A, TACR2, MMRN1, ZNF816-ZNF321P, OASL, HSPB6, TPPP3, SLC38A4, GALR2, GSDMA, TNFRSF8, AKAP12, GPIHBP1, PRR9, CCNA1, GDF15, CXCL11, AREG, FGFBP1, HMGA2, PCDHA11, SLC9A2, DISP3, UBXN10, SPRR3, SH2D5, CDSN, SP8, L1CAM, CAPN5, ECM1, SLC35G3, SLC34A3, PRMT8, TRPM6, NRG1, GALNT15, GPR39, DISP2, CD38, DES, CNN1, AFAP1L1, RASL11A, LCE1F, SAMD4A, PID1, OTOP3, DNER, MAGEB17, LRRC38, LRRC8A, GCGR, MAMDC2, ALPP, CACNG4, PCDHA4, ADRA1B, PDE11A, INPP4B, HRCT1, KCNMA1, HBA2, SLC9A4, SPANXD, RSAD2, RNF224, LCE5A, NCAM1, GAGE1, PHF24, RXFP1, SSX5, CSF3, TLL2, HBB, MORN5, TGM2, OTOS, MMP1, HBE1, CCDC68, BCAR3, FKBP1B, MFAP5, NT5E, CRHR1, SLURP1, ZNF280B, SLC6A2, SPANXB1, PLEK2, FUT6, ASPRV1, RGS20, TNFSF18, GAP43, CGB5, TFPI2, CTNNA3, SIX2, TOR4A, ONECUT1, ZNF536, FAM43B, GOLGA6L7, B3GNT6, BCHE, IL13RA2, PNMA5, PRSS3, HBA1, LRRTM1, IGFBP6, FLNC, ADAMTSL5, FBN2, BMP6, SPATA31C2, EREG, SPANXC, LCN10, PTPRH, FIBCD1, F13A1, RNF222, RNASE10, NPTX1, SRMS, CT83, CTCFL, TIMP4, PHACTR3, HAS1, FEZ1, FER1L6, UPK1B, LIPH, CLEC4G, PRR20G, LAMA3, LHX9, DKK1, SPANXA2, CDH12, CYSRT1, TRIM54, CHD5, CLIC3, TUBAL3, ADAMTS8, RAET1G, CHRDL2, OLAH, HKDC1, AQP10, IL31RA, TAS1R3, MMP10, ATG9B, PCDHB11, ISM2, PLA2G4D, MALL, HES3, PASD1, CEMIP, SSTR5, BAIAP2L2, TRIM49, OTOP2, SCNN1D, CDH16, ADAMTSL3, LRRC15, MAGEC2, ABLIM3, CCL13, RPE65, ALOX12, SPRR4, APOA5, SPRR1A, CALB1, PPP1R3C, FAM25G, NEU2, C8orf74, CEACAM5, FAM25C, HMCN2, PWWP3B, LCE3A, ANGPTL4, M1AP, MEFV, LOC102724560, PROCR, KLHL4, PLP1, ST6GALNAC1, ASB5, C1QTNF12, ALOX12B, TBC1D3, SEMA3A, PNLDC1, WDR87, ELFN2, ACTG2, CRCT1, MGAT5B, SH3TC2, SRPX, ACP7, RAET1E, SYNPO2L, BCAT1, NPY, GREB1L, CCL14, KLK13, KRT6C, APCDD1L, LHX1, ARL14EPL
Column: 12885_2023_11409_MOESM4_ESM.xlsx-Sheet1-Unnamed_1
Caption: Supplementary Material 4

Paper: PMC10542242
